Paper: PMC8399087
Gene lists read by software from the paper's tables and supplementary files (Rummagene). Names were converted to human gene symbols, whatever the organism studied; row order is not kept.

Column: main.nxml--Target_gene_for_miRNA
Caption: can inhibit the function of miRNA by binding the target miRNAs directly or indirectly (**Table 2**)  Diseases regulation of circular RNAs through miRNA spongingPax6 and MyripUBE2AMMP13CDK6VEGFATERT and PD-L1YY1TWIST2PCNA; Bcl-2IGF1RPI3KLATS1H2AXAPT1/2
Genes (9): CDK6, H2AX, IGF1R, LATS1, MMP13, TWIST2, UBE2A, VEGFA, YY1
